Paper: PMC9472757
Source: Rummagene, which extracts columns of genes from supplementary tables. Genes are given as human symbols even where the study used another organism, and not in the table's order.

Column: jvi.00741-22-s0002.xlsx-result-Name
Genes (1237): AAMP, AARS1, AARS2, ABCD3, ABCE1, ABI3, ACAA2, ACAD11, ACADM, ACAT1, ACLY, ACP1, ACSL3, ACSL4, ACSL6, ACTA1, ACTA2, ACTB, ACTC1, ACTG1, ACTN1, ACTN2, ACTN4, ACTR1A, ACTR1B, ACTR2, ACTR3, ADAR, ADPRHL1, ADSL, ADSS2, AFG2A, AFG3L2, AGK, AGL, AGPS, AHCY, AHCYL1, AHCYL2, AHSA1, AIFM1, AK4, AKAP8L, AKAP9, AKR1B1, ALB, ALDH18A1, ALDH1A2, ALDH1B1, ALDH2, ALDH7A1, ALDH9A1, ALDOA, ALYREF, AMOTL1, ANKHD1, ANKRD17, ANKRD36C, ANP32A, ANP32E, ANXA1, ANXA11, ANXA2, ANXA5, AP1G1, AP1M1, APC2, APEX1, ARCN1, ARF1, ARF3, ARF4, ARF6, ARHGAP6, ARIH1, ARL2, ARL8B, ARPC1A, ARPC1B, ASNS, ASPM, ATAD3A, ATAD3B, ATG16L1, ATP1A1, ATP1A3, ATP2A2, ATP2C1, ATP5F1A, ATP5F1B, ATP5F1C, ATP5MG, ATP5PO, ATP6V1A, ATXN2L, AZGP1, AZU1, BAG6, BBX, BCAP31, BCLAF1, BCO1, BDP1, BIRC6, BLK, BPI, BUB3, C1QBP, C3, CAD, CALM1, CALM2, CALM3, CALR, CALU, CAMSAP3, CAND1, CANX, CAPN1, CAPN2, CAPZA1, CAPZB, CARM1, CBR1, CBR3, CBS, CBX1, CBX3, CCAR1, CCAR2, CCDC14, CCDC148, CCDC150, CCDC174, CCDC47, CCPG1, CCT2, CCT3, CCT4, CCT5, CCT6A, CCT7, CCT8, CD2BP2, CD63, CDC37, CDC5L, CDC73, CDK1, CDK5, CDK5RAP2, CDK9, CENPE, CENPF, CEP192, CEP350, CFAP184, CFL1, CHCHD3, CHD1L, CHD4, CHLSN, CHORDC1, CHSY1, CHSY3, CILK1, CIRBP, CKAP5, CKB, CKM, CKMT1A, CLASP2, CLIC1, CLIC4, CLNS1A, CLTC, CLU, CMAS, CNBP, CNOT1, CNP, COL6A3, COMT, COPA, COPB1, COPB2, COPE, COPG1, CORO1B, CORO1C, COTL1, COX4I1, CPNE1, CPNE3, CPS1, CPSF1, CPSF2, CRABP2, CRMP1, CRYAB, CS, CSDE1, CSE1L, CSF2RB, CSNK2A1, CSNK2A2, CSNK2A3, CSNK2B, CSTF1, CTBP2, CTNNBL1, CTNND1, CTPS1, CUL4B, CUL5, CYB5R3, CYFIP2, CYP51A1, DAGLA, DAP3, DARS1, DARS2, DBNL, DCAF1, DCAF7, DCD, DCP1A, DCTN1, DCTN2, DCTN3, DDB1, DDI1, DDOST, DDX1, DDX17, DDX19A, DDX19B, DDX20, DDX21, DDX23, DDX39A, DDX39B, DDX3X, DDX3Y, DDX41, DDX5, DDX6, DECR1, DEFA1, DEFA3, DEK, DHRS4, DHX15, DHX30, DHX9, DIS3, DLAT, DLD, DMBT1, DMD, DNAH11, DNAH12, DNAH17, DNAH3, DNAJA1, DNAJA2, DNAJA3, DNAJB1, DNAJB11, DNAJC10, DNAJC7, DNMT1, DOCK1, DOCK4, DPYSL2, DPYSL3, DRG1, DRG2, DSG1, DSP, DST, DSTN, DYNC1H1, DYNC1LI1, DYNC2LI1, DYNLL1, DYNLL2, DYNLRB1, ECHS1, EDC3, EED, EEF1A1, EEF1B2, EEF1D, EEF1G, EEF2, EFTUD2, EIF1AX, EIF1AY, EIF2S1, EIF2S2, EIF2S3, EIF2S3B, EIF3A, EIF3B, EIF3C, EIF3CL, EIF3D, EIF3E, EIF3F, EIF3G, EIF3H, EIF3I, EIF3L, EIF4A1, EIF4A2, EIF4A3, EIF4B, EIF4E, EIF4G1, EIF4G2, EIF4H, EIF5A, EIF5AL1, EIF6, ELANE, ELAVL1, ELMO1, ELMO2, ELOB, EMD, EML4, ENO1, EPB41L2, EPPK1, EPRS1, ERCC3, ERH, ERLIN1, ERLIN2, ESD, ETFA, ETFB, ETHE1, EXOSC6, FAF2, FAM50A, FANCI, FARSA, FARSB, FASN, FBF1, FBL, FDPS, FEN1, FGF21, FHL1, FIS1, FKBP4, FKBP5, FLNA, FLNC, FPGT, FRYL, FSCN1, FUBP1, FUBP3, GALK1, GALNT17, GANAB, GAPDH, GAR1, GARIN1B, GART, GCN1, GDI1, GEMIN4, GET4, GFM1, GFPT1, GH1, GIN1, GLO1, GLRX3, GLUD1, GLUD2, GLUL, GMPR, GMPR2, GMPS, GNA12, GNAL, GNAS, GNB1, GNB2, GNB4, GNL3, GOLGA3, GOLGA4, GOT2, GPKOW, GRWD1, GSPT1, GSTM3, GSTO1, GTF2I, GTF3C1, GTF3C3, GTF3C5, GYS1, H1-0, H1-1, H1-10, H1-2, H1-3, H1-4, H2AC1, H2AC11, H2AC12, H2AC14, H2AC15, H2AC18, H2AC20, H2AC25, H2AC4, H2AC6, H2AC7, H2AJ, H2AX, H2AZ1, H2AZ2, H2BC11, H2BC12, H2BC12L, H2BC13, H2BC14, H2BC15, H2BC17, H2BC18, H2BC21, H2BC26, H2BC3, H2BC5, H2BC9, H3-4, H3C1, H3C15, H4C1, H4C11, H4C13, H4C8, HACD3, HADH, HADHA, HADHB, HAT1, HAX1, HBS1L, HDAC1, HDAC2, HDHD5, HDX, HECTD1, HIBCH, HK1, HK2, HLA-C, HLTF, HNRNPA0, HNRNPA1, HNRNPA1L2, HNRNPA2B1, HNRNPA3, HNRNPAB, HNRNPC, HNRNPD, HNRNPDL, HNRNPF, HNRNPH1, HNRNPH2, HNRNPH3, HNRNPK, HNRNPL, HNRNPLL, HNRNPM, HNRNPR, HNRNPU, HNRNPUL1, HNRNPUL2, HOMER1, HOMER2, HPRT1, HRNR, HSD17B10, HSD17B12, HSD17B4, HSDL1, HSP90AA1, HSP90AB1, HSP90B1, HSPA1A, HSPA1B, HSPA1L, HSPA4, HSPA4L, HSPA5, HSPA6, HSPA8, HSPA9, HSPB1, HSPD1, HSPE1, HSPE1-MOB4, HSPH1, HTATSF1, HUWE1, IARS1, IARS2, ICA1, IDH1, IDH2, IDH3A, IDH3B, IGF2BP1, IGF2BP2, IGF2BP3, IGK, IGL, IGLL5, IK, ILF2, ILF3, IMMT, IPO7, IQSEC2, IRS4, ITPR2, JCHAIN, JUP, KALRN, KARS1, KCTD12, KDELR1, KDELR2, KDM7A, KHDRBS1, KHDRBS2, KHDRBS3, KHSRP, KIAA2012, KIDINS220, KIF11, KIF21A, KIF5B, KIF7, KPNA2, KPNA3, KPNA6, KPNB1, LAMA3, LAP3, LARP4B, LARS1, LAS1L, LBR, LCN1, LCP1, LDHA, LDHB, LETM1, LGALS1, LIG3, LLGL1, LMNA, LMNB1, LRPPRC, LRRC40, LRRC47, LRRFIP2, LSM12, LTA4H, LTF, LUC7L2, LYPLA2, LYZ, MACF1, MAGED2, MAN2B2, MAP1B, MAP1S, MAP2K2, MAP3K13, MAT2A, MATR3, MAX, MBD3, MBIP, MCM2, MCM3, MCM4, MCM5, MCM6, MCM7, MDH2, MDN1, MED12L, MICAL2, MICAL3, MICALL2, MINAR1, MIPOL1, MLST8, MOV10, MPG, MPO, MRPL4, MRPS10, MRPS14, MRPS2, MRPS22, MRPS23, MRPS26, MRPS27, MRPS31, MRPS34, MRPS35, MRPS9, MRS2, MSH2, MSH6, MSI1, MSI2, MTA1, MTA2, MTCH2, MTHFD1, MTHFD1L, MTREX, MUC16, MUC5AC, MUCL1, MYCBP, MYH1, MYH10, MYH11, MYH14, MYH2, MYH3, MYH4, MYH6, MYH7, MYH7B, MYH9, MYL1, MYL12A, MYL12B, MYL3, MYL6, MYL6B, MYO10, MYO18A, MYO1D, MYO5B, MYO6, NAA10, NAA15, NAA16, NAA50, NAMPT, NANS, NAP1L1, NAP1L4, NARS1, NARS2, NCAPH, NCBP1, NCOR1, NDUFA10, NDUFAF7, NDUFS1, NDUFS2, NDUFS3, NEFH, NEK9, NIPBL, NIT2, NLRP11, NMD3, NME1, NME1-NME2, NME2, NOC2L, NONO, NPLOC4, NPM1, NSD1, NSF, NSUN2, NT5C2, NTPCR, NUCLEOLIN, NUDT21, NUDT5, NUMA1, NUP107, NUP133, NUP155, NUP160, NUP205, NUP210, NUP37, NUP43, NUP62, NUP93, NXF1, NXPE4, OAT, OBI1, ODR4, OGT, OTUB1, OTUD4, OXCT1, P4HB, PA2G4, PABPC1, PABPC4, PABPC5, PAFAH1B1, PAICS, PARP1, PATJ, PC, PCBD1, PCBD2, PCBP1, PCBP2, PCBP3, PCDH11X, PCDH11Y, PCK2, PCNA, PDCD6, PDCD6IP, PDE12, PDHA1, PDHB, PDIA6, PFAS, PFDN1, PFDN2, PFDN4, PFDN5, PFDN6, PFKFB3, PFKL, PFKM, PFKP, PFN1, PFN2, PGAM5, PGD, PGK1, PGK2, PGM1, PGP, PHB1, PHB2, PHF5A, PHGDH, PIGR, PIK3CG, PIP, PIP4P2, PITRM1, PKLR, PKM, PKN2, PLAA, PLEC, PMFBP1, PMM2, PMPCB, POGZ, POLD1, POLR1B, POLR2A, POLR2B, POLR2E, POLR2H, POLR3B, POTEE, POTEF, PPHLN1, PPIA, PPIB, PPID, PPIH, PPIL4, PPM1A, PPM1B, PPM1G, PPP1CA, PPP1CB, PPP1CC, PPP1R8, PPP2CA, PPP2CB, PPP6C, PPP6R1, PRDX1, PRDX2, PRDX3, PRDX6, PRKDC, PRMT1, PRMT5, PRPF19, PRPF3, PRPF31, PRPF4, PRPF6, PRPF8, PRPH, PRPS1, PRPSAP1, PRPSAP2, PRR4, PRSS1, PRSS3, PSMA1, PSMA2, PSMA3, PSMA4, PSMA5, PSMA6, PSMA7, PSMA8, PSMB1, PSMB2, PSMB3, PSMB4, PSMB5, PSMB6, PSMB7, PSMC1, PSMC2, PSMC3, PSMC4, PSMC5, PSMC6, PSMD10, PSMD13, PSMD14, PSMD2, PSMD3, PSMD4, PSMD6, PSMD7, PSME1, PSME2, PSME3, PSPC1, PTBP1, PTBP3, PTCD3, PTGES3, PTPN13, PTS, PYCR1, PYCR2, PYGB, PYGL, RAB1A, RAB1B, RAB21, RAB2A, RAB2B, RAB33B, RAB35, RAB44, RAB4A, RAB4B, RAB7A, RABL3, RACK1, RAD50, RALY, RAN, RANBP1, RANBP2, RANGAP1, RAP1GDS1, RARS1, RBBP4, RBBP5, RBBP7, RBFOX1, RBFOX2, RBFOX3, RBM10, RBM14, RBM22, RBM39, RBM4, RBM4B, RBM5, RBM6, RBMX, RBMXL1, RCC1, RCC2, RCN1, RCN2, RDH14, RECQL, RFC2, RFC3, RFC5, RGPD3, RGPD4, RHOA, RHOT2, RIMS2, RIOK3, RNF40, RNH1, RO60, RPA1, RPA2, RPA3, RPL10, RPL10A, RPL11, RPL12, RPL13, RPL13A, RPL17, RPL17-C18orf32, RPL21, RPL22, RPL23, RPL23A, RPL24, RPL26, RPL26L1, RPL27, RPL27A, RPL28, RPL29, RPL3, RPL30, RPL31, RPL32, RPL35A, RPL36, RPL36A, RPL36A-HNRNPH2, RPL36AL, RPL38, RPL4, RPL5, RPL6, RPL7, RPL7A, RPL8, RPL9, RPLP0, RPLP1, RPLP2, RPN1, RPS10, RPS11, RPS12, RPS13, RPS14, RPS15, RPS15A, RPS16, RPS18, RPS19, RPS2, RPS20, RPS21, RPS23, RPS25, RPS27, RPS27A, RPS3, RPS3A, RPS4X, RPS5, RPS6, RPS6KB1, RPS7, RPS8, RPS9, RPSA, RRM1, RTCB, RTN1, RUVBL1, RUVBL2, S100A6, S100A8, S100A9, SACS, SAE1, SAMHD1, SART3, SCFD1, SCN5A, SCN7A, SCYL2, SDHA, SDHB, SEC13, SEC22B, SEC23B, SEC24C, SEC61A1, SEMA3B, SENP3, SERBP1, SERPINH1, SETD1A, SF3B1, SF3B2, SF3B3, SFPQ, SFXN1, SHMT1, SHMT2, SKP1, SLC16A1, SLC1A5, SLC25A1, SLC25A11, SLC25A12, SLC25A13, SLC25A18, SLC25A22, SLC25A24, SLC25A3, SLC25A4, SLC25A5, SLC25A6, SLC3A2, SMC1A, SMC2, SMC3, SMC4, SMN1, SMN2, SMU1, SND1, SNRNP200, SNRNP40, SNRPA1, SNRPB, SNRPD2, SNRPD3, SNRPN, SNX9, SPEN, SPIN1, SPIN2A, SPIN2B, SPIN3, SQSTM1, SRM, SRP68, SRRM2, SRRT, SRSF1, SRSF3, SRSF4, SRSF6, SRSF7, SRSF9, SSBP1, SSR1, SSRP1, ST13, STAT1, STAU1, STIP1, STK38, STK38L, STOML2, STRAP, STRBP, STUB1, STXBP1, SUB1, SUCLA2, SUCLG1, SUCLG2, SUGT1, SUMO2, SUMO3, SUPT16H, SUPT6H, SYCP1, SYNCRIP, SYNE1, SYNE2, TAF12, TAF15, TAF4, TARDBP, TARS1, TARS2, TBL1XR1, TCAF1, TCP1, TECR, TES, TEX15, TF, THEM6, THOC3, THOC6, THRAP3, TIAL1, TIMM13, TIMM44, TIMM50, TKT, TLE3, TLE4, TMC2, TMC7, TMED9, TMPO, TMPRSS11D, TNRC6B, TOPAZ1, TP53, TPI1, TRABD, TRAP1, TRDN, TRIM21, TRIM25, TRIM27, TRIM28, TRIP13, TRMT5, TRRAP, TSPOAP1, TTLL12, TTN, TUBA1A, TUBA1B, TUBA8, TUBAL3, TUBB, TUBB2A, TUBB2B, TUBB3, TUBB4A, TUBB4B, TUBB6, TUFM, TXNDC17, U2AF2, U2SURP, UBA1, UBA52, UBAP2L, UBB, UBE2M, UBL4A, UBQLN1, UBR5, UBXN1, UCHL5, UFD1, UFL1, UFSP2, UMPS, UPF1, UQCRC1, UQCRC2, UQCRFS1, USO1, USP14, USP5, USP7, USP9X, UTP20, VARS1, VBP1, VCP, VDAC3, VIM, VPS26A, VPS35, WARS1, WDFY4, WDR1, WDR18, WDR26, WDR3, WDR33, WDR4, WDR5, WDR5B, WDR6, WDR70, WDR77, WDR82, XPNPEP3, XRCC1, XRCC5, XRCC6, XRN2, YARS1, YBX1, YTHDC1, YTHDF2, YWHAB, YWHAE, YWHAG, YWHAH, YWHAZ, ZC3HAV1, ZFR, ZMYM5, ZMYND8, ZNF316, ZNF532, ZNF598, ZNF658, ZNF706, ZYX
